Gene lists read by software from the paper's tables and supplementary files (Rummagene). Names were converted to human gene symbols, whatever the organism studied; row order is not kept.

Genes (71): ADAMTSL1, ARFGAP3, ARHGAP6, ASCL2, ATP2B1, B3GAT1, BMPR1B, C14orf39, CDCA7, CFAP44, COL23A1, CPLANE2, CTBP2, CTSB, CTSS, EBF2, EFNA3, EHBP1, ELOVL2, EMSY, FARP2, FOXP4, GRHL1, HAUS6, HNF1B, INHBA, INHBB, ITGA6, KLF5, MADD, MAF, MMP7, MRM2, MYNN, MYO6, NKX3-1, NOL10, NUDT2, NUF2, OTX1, PIBF1, PKNOX2, POLI, PPFIBP2, PRAG1, RAD23B, RASSF6, RGS17, RPS3A, SATB1, SCGB2A1, SETD9, SKIL, SLC25A37, SLC2A4RG, SLC7A3, SMAD6, SOX14, STK39, TACC1, TBPL1, TBX5, THBS3, TLE4, TMPRSS2, TSPYL1, UBE2E2, VEGFA, VGLL3, XTBD1, ZFP36L2
Column: NIHMS1644429-supplement-2.xlsx-S11-Unnamed_7
Caption: Cohort Study (MEC) and the Ghana Prostate Study (GPS) (Online Methods, Table 1 and **Supplementary Table 1**)

Genes (228): ABT1, ACAT2, ADAMTSL1, AMIGO3, AMT, ARFGAP3, ARFRP1, ARHGAP6, ARNT, AS3MT, ASCL2, ATF6B, ATP2B1, B3GAT1, BHLHA15, BLTP3A, BMPR1B, BORCS7, BTN2A2, BTN3A2, C10orf95, C14orf39, C9orf78, CASP10, CCDC163, CCDC32, CDCA7, CDCA7L, CDH13, CDK9, CEACAM21, CENPS, CEP250, CEP57L1, CFAP157, CFAP44, CHMP2B, COL23A1, COL2A1, COMMD7, COX16, CPLANE2, CPNE1, CREB3L4, CTBP2, CTSB, CTSK, CTSS, CYP21A2, DIS3L, DNAH11, DNAJC22, DNMT3B, EBF2, EFNA3, EHBP1, EIF6, ELK4, ELOVL2, EMSY, FAAH, FARP2, FBRSL1, FBXL15, FLACC1, FOXP4, GDF5, GDF7, GEMIN4, GGCX, GMEB2, GMPPB, GNB1L, GPBP1L1, GPR143, GRHL1, GSK3A, GUCY2D, HAUS6, HAUS8, HAX1, HDLBP, HELZ2, HIBADH, HLA-A, HLA-DQA1, HLA-DQA2, HLA-DQB1, HLA-DQB2, HLA-DRB1, HNF1B, HOXA13, HYAL3, IDI2, ILRUN, INHBA, INHBB, IP6K1, IRX4, ITGA6, KLF5, KLHDC8B, KRT18, KRT8, LARP4B, LDAH, LMTK2, LSM6, MADD, MAF, MAP2K1, MAPRE1, MAST2, MBNL1, MKS1, MLPH, MMP24, MMP7, MOB2, MRM2, MRPL36, MSMB, MYNN, MYO6, MYO9B, NCKIPSD, NCOA4, NICN1, NKX3-1, NOL10, NSUN4, NUCKS1, NUDT2, NUF2, OTX1, P2RX2, P4HTM, PARPBP, PGD, PIBF1, PKNOX2, PM20D1, POLI, PPFIBP2, PPIL3, PPP1R14A, PRAG1, PTRH1, RAB17, RAB29, RAD23B, RAD9A, RASSF6, RBM6, RGS17, RGS19, RIBC2, RMDN3, RNF123, RPN1, RPS3A, RUVBL1, SACK1C, SATB1, SCGB2A1, SDR42E1, SEC11C, SESN1, SETD9, SFXN2, SHROOM2, SIRAL2, SKIL, SLC25A37, SLC2A4RG, SLC39A1, SLC68A1, SLC7A3, SMAD6, SNRPC, SOX14, SPDEF, SPINT2, SRMS, STK39, STXBP1, SYNJ2BP, TACC1, TAX1BP1, TBPL1, TBX1, TBX5, TCIRG1, THBS3, TLCD3A, TLE4, TMEM106C, TMEM150A, TMEM69, TMPRSS2, TOR1A, TOR1B, TOR2A, TRIM26, TRIM37, TRIM8, TSPYL1, TUBA1B, TUBA1C, TULP1, UBA7, UBE2E2, UPK3A, UQCC1, USP20, VAMP8, VARS2, VEGFA, VGLL3, VPS53, WASHC3, WDR6, WTAP, XTBD1, ZFP36L2, ZNF391, ZNF532, ZNF827
Column: NIHMS1644429-supplement-2.xlsx-S12-Supplementary_Table_12_List_of_265_eGenes_represented_by_133_prostate_cancer_risk_variants_associated_with_gene_expression
Caption: Cohort Study (MEC) and the Ghana Prostate Study (GPS) (Online Methods, Table 1 and **Supplementary Table 1**)

Paper: PMC8148035
